Paper: PMC11603298
Source: Rummagene, which extracts columns of genes from supplementary tables. Genes are given as human symbols even where the study used another organism, and not in the table's order.

Column: 41467_2024_54753_MOESM4_ESM.xlsx-Figures_6A-6B-Unnamed_1
Genes (8): CCL22, CCR4, FOXP3, IL2, IL2RA, IL2RB, IL2RG, IL7R

Column: 41467_2024_54753_MOESM4_ESM.xlsx-Figure_6C-Unnamed_1
Genes (183): ADAM19, AGER, AHCY, AHNAK, AHR, ALCAM, ANXA4, APLP1, ARL4A, BATF, BATF3, BCL2, BCL2L1, BHLHE40, BMP2, BMPR2, CA2, CAPG, CAPN3, CASP3, CCND2, CCNE1, CCR4, CD44, CD48, CD79B, CD81, CD83, CD86, CDC42SE2, CDC6, CDCP1, CDKN1C, CISH, CKAP4, COCH, COL6A1, CSF1, CSF2, CST7, CTLA4, CTSZ, CXCL10, CYFIP1, DCPS, DENND5A, DHRS3, DRC1, ECM1, EEF1AKMT1, EMP1, ENO3, ENPP1, EOMES, ETFBKMT, ETV4, F2RL2, FAH, FGL2, FLT3LG, FURIN, GABARAPL1, GADD45B, GALM, GLIPR2, GPR65, GPR83, GPX4, GSTO1, GUCY1B1, HIPK2, HK2, HOPX, HUWE1, HYCC2, ICOS, IFNGR1, IGF1R, IGF2R, IKZF2, IKZF4, IL10, IL10RA, IL13, IL18R1, IL1R2, IL2RA, IL2RB, IL33R, IL3RA, IL4R, IRF4, IRF6, IRF8, ITGA6, ITGAV, ITIH5, KLF6, LCLAT1, LIF, LRIG1, LRRC8C, LTB, MAFF, MAP3K8, MAP6, MAPKAPK2, MUC1, MXD1, MYC, MYO1C, MYO1E, NCOA3, NDRG1, NFIL3, NOP2, NRP1, NT5E, ODC1, P2RX4, P4HA1, PDCD2L, PHLDA1, PHTF2, PLAGL1, PLEC, PLPP1, PNP, POU2F1, PRKCH, PRNP, PTCH1, PTGER2, PTH1R, PTRH2, PUS1, RABGAP1L, RGS16, RHOB, RHOH, RORA, RRAGD, SCN9A, SELL, SELP, SERPINB6, SERPINC1, SH3BGRL2, SHE, SLC1A5, SLC29A2, SLC2A3, SLC39A8, SMPDL3A, SNX14, SNX9, SOCS1, SOCS2, SPP1, SPRED2, SPRY4, ST3GAL4, SWAP70, SYNGR2, SYT11, TGM2, TIAM1, TLR7, TNFRSF18, TNFRSF1B, TNFRSF21, TNFRSF4, TNFRSF8, TNFRSF9, TNFSF10, TNFSF11, TRAF1, TTC39B, TWSG1, UCK2, UMPS, WLS, XBP1

Column: 41467_2024_54753_MOESM4_ESM.xlsx-Figure_6C-Unnamed_12
Genes (76): ACVR1B, ACVRL1, BAK1, CBL, CCR1, CD14, CD36, CD38, CD44, CD9, CNTFR, CRLF2, CSF1, CSF2, CSF2RB, CSF3R, CXCL10, CXCL11, CXCL13, CXCL9, DNTT, FAS, GRB2, HAX1, HMOX1, IFNAR1, IFNAR2, IFNGR1, IFNGR2, IL12RB1, IL13RA1, IL15RA, IL17RA, IL17RB, IL18R1, IL1B, IL1R1, IL1R2, IL2RA, IL2RG, IL3RA, IL4R, IL6, IL6ST, IL7, IL9R, INHBC, IRF1, IRF9, ITGA4, ITGB3, JUN, LTB, LTBR, MAP3K8, MYD88, OSMR, PDGFC, PIK3R5, PTPN1, PTPN11, PTPN2, SOCS1, SOCS3, STAM2, STAT1, STAT2, STAT3, TGFB1, TLR2, TNF, TNFRSF12A, TNFRSF1A, TNFRSF1B, TNFRSF21, TYK2

Column: 41467_2024_54753_MOESM4_ESM.xlsx-Figure_6C-Unnamed_23
Genes (210): AAAS, AP1B1, AP1G1, AP1M1, AP1S1, AP1S2, AP1S3, AP2A1, AP2A2, AP2B1, AP2M1, AP2S1, APOBEC3G, ARF1, ATP6V1H, B2M, BTRC, CCNH, CCNK, CCNT1, CCNT2, CCR5, CD247, CD28, CD4, CD8B, CDK7, CDK9, CHMP2A, CHMP2B, CHMP4B, CHMP4C, CHMP5, CHMP6, CHMP7, CTDP1, CUL5, CXCR4, DOCK2, ELL, ELMO1, ELOA, ELOC, ERCC2, ERCC3, FEN1, FURIN, FYN, GTF2A1, GTF2A2, GTF2B, GTF2E1, GTF2E2, GTF2F1, GTF2F2, GTF2H1, GTF2H2, GTF2H3, GTF2H4, GTF2H5, HCK, HMGA1, KPNA1, KPNB1, LCK, LIG1, LIG4, MNAT1, MVB12A, MVB12B, NCBP1, NCBP2, NDC1, NEDD4L, NELFA, NELFB, NELFCD, NELFE, NMT1, NMT2, NPM1, NUP107, NUP133, NUP153, NUP155, NUP160, NUP188, NUP205, NUP210, NUP214, NUP35, NUP37, NUP42, NUP43, NUP50, NUP54, NUP58, NUP62, NUP85, NUP88, NUP93, NUP98, PACS1, PAK2, PDCD6IP, POLR2A, POLR2B, POLR2C, POLR2D, POLR2E, POLR2F, POLR2G, POLR2H, POLR2I, POLR2J, POM121C, PPIA, PSIP1, PSMA1, PSMA2, PSMA3, PSMA4, PSMA5, PSMA6, PSMA7, PSMB1, PSMB10, PSMB2, PSMB3, PSMB4, PSMB5, PSMB6, PSMB7, PSMB9, PSMC1, PSMC2, PSMC3, PSMC4, PSMC5, PSMD1, PSMD10, PSMD11, PSMD12, PSMD13, PSMD14, PSMD2, PSMD3, PSMD4, PSMD5, PSMD6, PSMD7, PSMD8, PSMD9, PSME1, PSME2, PSME3, PSME4, PSMF1, RAC1, RAE1, RAN, RANBP1, RANBP2, RANGAP1, RBX1, RCC1, RNGTT, RNMT, RPS27A, SEC13, SEM1, SLC25A4, SLC25A43, SSRP1, SUPT16H, SUPT4H1, SUPT5H, TAF1, TAF10, TAF11, TAF12, TAF15, TAF1L, TAF2, TAF3, TAF4, TAF4B, TAF5, TAF6, TAF7, TAF9B, TBP, TCEA1, TPR, TSG101, UBA52, UBAP1, UBB, UBC, VPS28, VPS37A, VPS37B, VPS37C, VPS37D, VPS4B, VTA1, XPO1, XRCC4, XRCC5, XRCC6

Column: 41467_2024_54753_MOESM4_ESM.xlsx-Figure_6C-Unnamed_34
Genes (174): ACVR1, ACVR1B, ACVR2A, ACVR2B, ACVRL1, AMH, AMHR2, BMP2, BMP7, BMPR1A, BMPR1B, BMPR2, CCL1, CCL17, CCL19, CCL2, CCL20, CCL21, CCL22, CCL24, CCL25, CCL3, CCL5, CCL8, CCR1, CCR10, CCR2, CCR3, CCR4, CCR5, CCR6, CCR7, CCR8, CCR9, CD40, CD40LG, CD70, CNTFR, CRLF2, CSF1, CSF1R, CSF2, CSF2RB, CSF3R, CX3CL1, CX3CR1, CXCL10, CXCL11, CXCL12, CXCL13, CXCL14, CXCL16, CXCL8, CXCL9, CXCR2, CXCR3, CXCR4, CXCR5, CXCR6, EDA2R, EDAR, EGFR, EPOR, FAS, FASLG, FLT1, FLT3, FLT3LG, FLT4, IFNAR1, IFNAR2, IFNG, IFNGR1, IFNGR2, IFNL1, IFNLR1, IL10, IL10RA, IL12A, IL12B, IL12RB1, IL12RB2, IL13, IL13RA1, IL15, IL15RA, IL17RA, IL17RB, IL18, IL18R1, IL18RAP, IL1B, IL1R1, IL1R2, IL1RAP, IL2, IL20, IL20RA, IL20RB, IL21, IL21R, IL22RA2, IL23A, IL23R, IL24, IL26, IL2RA, IL2RB, IL2RG, IL3RA, IL4, IL4R, IL5, IL6, IL6R, IL6ST, IL7, IL7R, IL9R, INHBA, INHBB, INHBC, KDR, KIT, LIF, LTA, LTB, LTBR, MET, NGFR, OSM, OSMR, PDGFA, PDGFC, PDGFRB, PRLR, RELT, TAPBPL, TGFB1, TGFB2, TGFB3, TGFBR1, TGFBR2, TNF, TNFRSF10A, TNFRSF10B, TNFRSF11A, TNFRSF11B, TNFRSF12A, TNFRSF13B, TNFRSF13C, TNFRSF14, TNFRSF17, TNFRSF18, TNFRSF19, TNFRSF1A, TNFRSF1B, TNFRSF21, TNFRSF25, TNFRSF4, TNFRSF6B, TNFRSF8, TNFRSF9, TNFSF10, TNFSF11, TNFSF13B, TNFSF14, TNFSF15, TNFSF4, TNFSF8, TNFSF9, VEGFA, VEGFB, XCR1

Column: 41467_2024_54753_MOESM4_ESM.xlsx-Figure_6C-Unnamed_45
Genes (183): ABHD3, ABHD5, ABL2, ABRAXAS2, ACVR2A, AGL, ALG11, ANO6, ANXA11, ANXA2, ARHGAP35, ATF7IP, B3GALNT1, BCAP31, BCO2, BORCS6, CASD1, CBLB, CCAR1, CCDC120, CCDC186, CDC45, CDC6, CGGBP1, CGRRF1, CHCHD7, CHKA, CIRSR, CLDN15, COMMD9, COPG2, CPAP, CSDE1, CXCL10, DENND5A, DESI1, DEXI, DFFB, DIDO1, DNAAF5, DNAJB11, DNTTIP2, DPH2, ELK4, ELMOD2, EXO1, FAM53C, FBXL15, FGD6, FLCN, FOXJ3, FRS2, GALNT3, GPAT3, HBP1, HCFC1, HIPK1, HMG20A, HS2ST1, IDH2, IMMT, INPP5A, INTS13, IRGQ, ITPA, JADE2, KIAA1958, KIF18A, KLHDC10, KPNB1, LAMC3, LATS2, LCLAT1, LTN1, MAD2L1BP, MAF1, MAGED1, MAP2K3, MAP3K20, MAP3K7, MAP4K4, MAPRE2, MBNL2, MED18, MED27, MFSD11, MGAT1, MMGT1, MRPL45, MRPS6, MTHFD1L, MTMR9, MTX3, MXD4, MYB, NADK2, NCOA1, NECTIN3, NF1, NNT, NOA1, NRDE2, NRM, NUDT15, NUS1, OAF, OSBPL9, OTUD1, OTUD7B, PCNX4, PDGFA, PHF23, PITRM1, PLEK2, POLA1, PPCS, PPP4R3A, PRKAG2, PRKCH, PRKX, PROCR, PSMD2, PSME3IP1, PTGS2, PTPRJ, PURB, RAB6A, RAP2A, RASL11B, RMDN3, RND3, RNF167, RPL4, RPN2, RPRD1B, SAP30L, SCO1, SDHC, SETD1B, SKP2, SLC16A1, SLC19A2, SLC25A14, SLC38A1, SLU7, SMCO4, SMCR8, SMG8, SNX18, SPAST, SPRTN, SYAP1, TACC1, TAF3, TAX1BP3, TERF2IP, TEX264, THAP1, TIMM29, TMED4, TMEM170B, TMEM65, TMEM87A, TMEM97, TMTC3, TNFRSF12A, TNKS2, TOLLIP, TRIM44, TTC1, TXNRD1, UBE2A, USP31, UTP4, VIRMA, VPS35L, WIPI1, ZBTB26, ZBTB43, ZDHHC7, ZFTA, ZFTRAF1, ZKSCAN3

Column: 41467_2024_54753_MOESM4_ESM.xlsx-Figure_6C-Unnamed_56
Genes (690): AASS, ACVR2B, AEBP1, AEBP2, AKIRIN2, APBB1, APBB2, AR, ARID5A, ARID5B, ASCL2, ATF3, ATF4, ATF7IP, ATN1, ATRX, ATXN1, ATXN1L, AURKB, BACH1, BACH2, BAG3, BARX2, BATF3, BCL11A, BCL6, BCL6B, BCOR, BEND3, BHLHE40, BHLHE41, BIN1, BMP2, BMP4, BPTF, BRMS1, BRMS1L, BTG2, C1QBP, CALR, CAV1, CBFA2T2, CBFB, CBX1, CBX2, CBX3, CBX4, CBX5, CBX6, CBX7, CBX8, CC2D1A, CC2D1B, CCND1, CCNE1, CD36, CDC73, CDK6, CDKN1C, CEBPB, CGGBP1, CHD8, CIITA, CIRSR, CNBP, CNOT1, CNOT2, COMMD3, COPS2, CPEB3, CREBBP, CREM, CRY1, CRY2, CTBP1, CTBP2, CTCF, CTNNB1, CTR9, CUL3, CUX1, CUX2, CXXC5, DAB2, DAB2IP, DACH1, DACT1, DCAF1, DDIT3, DDX20, DDX5, DEAF1, DICER1, DKK1, DLG1, DLL4, DLX2, DMAP1, DMRT1, DNAJA3, DNAJB1, DNAJC17, DNMT1, DNMT3A, DNMT3B, DPF2, DR1, DRAP1, DUSP22, E2F1, E2F6, E2F7, E2F8, E4F1, EDN1, EDNRB, EED, EFNA1, EGR1, EHMT1, EHMT2, EID2, ELK3, ELK4, EOMES, EP300, EPC1, ESR1, ESR2, ETS2, ETV3, ETV5, ETV6, ETV7, EZH1, EZH2, EZR, FAM220A, FASLG, FBP1, FGF9, FHL2, FLCN, FNIP2, FOSB, FOXC1, FOXJ1, FOXK1, FOXK2, FOXM1, FOXO1, FOXO3, FOXP1, FOXP2, FOXP3, FOXP4, FRK, FST, GABPA, GADD45A, GATA2, GATA3, GATA6, GATAD2A, GATAD2B, GFI1, GLI2, GLI3, GLIS2, GLIS3, GPS2, GTF2IRD1, GZF1, H1-2, H1-3, H1-4, H1-5, HCFC1, HCFC2, HCLS1, HDAC1, HDAC10, HDAC2, HDAC3, HDAC4, HDAC5, HDAC7, HDAC8, HDAC9, HDGF, HES1, HES6, HES7, HEXIM1, HEXIM2, HEY1, HEY2, HEYL, HHEX, HIC1, HIC2, HIF1AN, HINFP, HIPK2, HIVEP1, HMBOX1, HMG20A, HMGB1, HMGB2, HNRNPA2B1, HNRNPU, HOPX, HOXA7, HOXB4, HSBP1, HSF1, HSF4, ID1, ID2, ID3, ID4, IFNG, IGBP1, IGF2, IKZF5, IL33, IL4, IMPACT, INSM1, IRF2, IRF2BP1, IRF2BP2, IRF3, IRF7, IRF8, IRX3, JARID2, JAZF1, JDP2, JUN, JUND, KANK2, KAT5, KCNIP3, KDM1A, KDM1B, KDM2B, KDM5A, KHDRBS1, KLF10, KLF11, KLF12, KLF16, KLF2, KLF3, KLF4, KLF7, KLF8, KMT5A, LARP7, LCOR, LDB1, LDB2, LEF1, LIN37, LMO1, LOXL2, LRRFIP1, LYAR, MACROH2A1, MACROH2A2, MAD2L2, MAEL, MAF, MAFK, MAGED1, MAGED2, MAGEE1, MAGEF1, MAGEH1, MAP2K5, MAX, MAZ, MBD2, MBD3, MCPH1, MDM2, MDM4, MECP2, MED1, MED25, MEF2A, MEF2C, MEN1, MEPCE, METTL13, MIER1, MIER2, MIER3, MITF, MLX, MMP12, MNT, MOSPD1, MSC, MTA1, MTA2, MTA3, MTDH, MTF2, MXD1, MXD3, MXD4, MXI1, MYB, MYC, MYPOP, MZF1, N4BP2L2, NACC1, NACC2, NCK1, NCK2, NCOA2, NCOA5, NCOR1, NCOR2, NDN, NEDD4, NELFE, NFATC2, NFE2L3, NFIC, NFIL3, NFIX, NFKB1, NFX1, NIPBL, NKAP, NKX6-3, NOC2L, NOG, NOP53, NOTCH1, NOTCH2, NOTCH3, NOTCH4, NPAS1, NR1D1, NR1D2, NR1H2, NR1H3, NR1I2, NR1I3, NR2C1, NR2C2, NR2F1, NR2F2, NR2F6, NR3C1, NR4A2, NR4A3, NR6A1, NRARP, NRIP1, NSD1, NSD2, NUPR2, ORC2, OSR2, OTUD7B, OVOL1, PAF1, PARP1, PARP15, PARP9, PATZ1, PAWR, PAX5, PAX6, PCGF1, PCGF2, PCGF6, PCNA, PDE2A, PER2, PER3, PEX2, PHB1, PHF12, PHF19, PHF21A, PHF6, PIAS1, PIAS3, PIAS4, PKIA, PKIG, PLAGL1, PLK1, PLK3, POU1F1, POU4F1, POU5F1, POU6F1, PPARA, PPARD, PPARG, PPID, PPM1A, PPP1R13L, PRDM1, PRDM14, PRDM16, PRDM2, PRKN, PRMT6, PROX1, PRRX1, PSEN1, PSMD10, PTCH1, PTPN2, PURB, RARA, RARB, RARG, RB1, RBL1, RBM10, RBPJ, RELA, REST, RFC1, RFX5, RIF1, RITA1, RLIM, RNF2, RORC, RPL10, RPL23, RPS14, RREB1, RTF1, RUNX1, RUNX3, RXRA, RYBP, SALL1, SALL4, SAMD1, SAP130, SAP30, SARS1, SATB1, SATB2, SCAF4, SCAF8, SDCBP, SEMA4D, SFPQ, SHH, SIN3A, SIN3B, SIRT1, SIRT2, SIRT6, SIRT7, SKI, SKIL, SLA2, SMAD3, SMAD4, SMAD5, SMAD7, SMARCA2, SMARCA4, SMO, SMURF2, SMYD2, SNAI1, SNAI3, SNW1, SORBS3, SOX10, SOX13, SOX15, SOX18, SOX8, SOX9, SP100, SP2, SP3, SPDEF, SPEN, SPI1, SQSTM1, SREBF1, SREBF2, STAT1, STAT3, STAT6, STRAP, SUDS3, SUFU, SUPT4H1, SUPT5H, SUV39H1, SUV39H2, SUZ12, TAF1, TAF3, TAF7, TAF9B, TBL1X, TBL1XR1, TBX18, TBX21, TBX6, TCERG1, TCF25, TCF3, TCF7L2, TCFL5, TDG, TENM2, TFCP2L1, TFEC, TGIF1, THAP1, THAP11, THAP5, THAP7, THRA, THRB, TIMELESS, TLE6, TMBIM6, TMPRSS6, TNF, TP53, TPR, TPRG1, TRAF6, TRIB3, TRIM27, TRIM28, TRIM33, TRIM37, TRPS1, TRPV1, TRPV4, TSG101, TXNIP, UBE2D1, UBE2D3, UBE2I, UHRF1, URI1, USP2, USP9X, UXT, VDR, VEGFA, VHL, VPS72, WDTC1, WFS1, WNT10B, WWC1, WWC2, WWC3, WWP2, WWTR1, YAP1, YBX1, YBX3, YWHAZ, YY1, ZBED2, ZBTB10, ZBTB12, ZBTB14, ZBTB16, ZBTB17, ZBTB18, ZBTB2, ZBTB21, ZBTB25, ZBTB26, ZBTB32, ZBTB33, ZBTB34, ZBTB35, ZBTB37, ZBTB39, ZBTB4, ZBTB42, ZBTB45, ZBTB46, ZBTB49, ZBTB5, ZBTB6, ZBTB7A, ZBTB7B, ZBTB8A, ZC3H8, ZEB1, ZEB2, ZFHX3, ZFP36, ZFP37, ZFP57, ZFP69B, ZFP90, ZFPM1, ZGLP1, ZGPAT, ZHX1, ZHX2, ZKSCAN3, ZMYM5, ZNF10, ZNF124, ZNF133, ZNF136, ZNF140, ZNF148, ZNF169, ZNF174, ZNF175, ZNF177, ZNF180, ZNF19, ZNF202, ZNF205, ZNF217, ZNF219, ZNF239, ZNF248, ZNF25, ZNF254, ZNF263, ZNF274, ZNF281, ZNF296, ZNF3, ZNF337, ZNF343, ZNF345, ZNF350, ZNF354B, ZNF366, ZNF391, ZNF398, ZNF425, ZNF436, ZNF469, ZNF529, ZNF550, ZNF554, ZNF555, ZNF557, ZNF558, ZNF559, ZNF566, ZNF568, ZNF572, ZNF582, ZNF589, ZNF596, ZNF599, ZNF608, ZNF614, ZNF619, ZNF620, ZNF668, ZNF669, ZNF674, ZNF684, ZNF692, ZNF75A, ZNF77, ZNF778, ZNF79, ZNF8, ZNF846, ZNF875, ZNF891

Column: 41467_2024_54753_MOESM4_ESM.xlsx-Figure_6C-Unnamed_67
Genes (136): AAAS, CCNH, CCNK, CCNT1, CCNT2, CCR5, CD4, CDK7, CDK9, CHMP2A, CHMP2B, CHMP4B, CHMP4C, CHMP5, CHMP6, CHMP7, CTDP1, CXCR4, ELL, ELOA, ELOC, ERCC2, ERCC3, FEN1, FURIN, GTF2A1, GTF2A2, GTF2B, GTF2E1, GTF2E2, GTF2F1, GTF2F2, GTF2H1, GTF2H2, GTF2H3, GTF2H4, GTF2H5, HMGA1, KPNA1, LIG1, LIG4, MNAT1, MVB12A, MVB12B, NCBP1, NCBP2, NDC1, NEDD4L, NELFA, NELFB, NELFCD, NELFE, NMT1, NMT2, NUP107, NUP133, NUP153, NUP155, NUP160, NUP188, NUP205, NUP210, NUP214, NUP35, NUP37, NUP42, NUP43, NUP50, NUP54, NUP58, NUP62, NUP85, NUP88, NUP93, NUP98, PDCD6IP, POLR2A, POLR2B, POLR2C, POLR2D, POLR2E, POLR2F, POLR2G, POLR2H, POLR2I, POLR2J, POM121C, PPIA, PSIP1, RAE1, RAN, RANBP1, RANBP2, RANGAP1, RCC1, RNGTT, RNMT, RPS27A, SEC13, SSRP1, SUPT16H, SUPT4H1, SUPT5H, TAF1, TAF10, TAF11, TAF12, TAF15, TAF1L, TAF2, TAF3, TAF4, TAF4B, TAF5, TAF6, TAF7, TAF9B, TBP, TCEA1, TPR, TSG101, UBA52, UBAP1, UBB, UBC, VPS28, VPS37A, VPS37B, VPS37C, VPS37D, VPS4B, VTA1, XPO1, XRCC4, XRCC5, XRCC6

Column: 41467_2024_54753_MOESM4_ESM.xlsx-Figure_6C-Unnamed_78
Genes (63): CCNH, CCNK, CCNT1, CCNT2, CDK7, CDK9, CTDP1, ELL, ELOA, ELOC, ERCC2, ERCC3, GTF2A1, GTF2A2, GTF2B, GTF2E1, GTF2E2, GTF2F1, GTF2F2, GTF2H1, GTF2H2, GTF2H3, GTF2H4, GTF2H5, MNAT1, NCBP1, NCBP2, NELFA, NELFB, NELFCD, NELFE, POLR2A, POLR2B, POLR2C, POLR2D, POLR2E, POLR2F, POLR2G, POLR2H, POLR2I, POLR2J, RNGTT, RNMT, SSRP1, SUPT16H, SUPT4H1, SUPT5H, TAF1, TAF10, TAF11, TAF12, TAF15, TAF1L, TAF2, TAF3, TAF4, TAF4B, TAF5, TAF6, TAF7, TAF9B, TBP, TCEA1

Column: 41467_2024_54753_MOESM4_ESM.xlsx-Figure_6C-Unnamed_89
Genes (10): CBFB, CR1, CTLA4, FOXP3, IFNG, IL2, IL2RA, NFATC2, RUNX1, TNFRSF18

Column: 41467_2024_54753_MOESM4_ESM.xlsx-Figure_6C-Unnamed_101
Genes (561): AAAS, ABCE1, ABL2, ADAM17, ADAR, AGER, AIP, AKT1, AKT2, AKT3, ALOX15, ALOX5, ANXA1, ANXA2, APP, ARF1, ARIH1, ATF1, ATF2, B2M, BATF, BCL2, BCL2L1, BCL2L11, BCL6, BIRC2, BIRC3, BIRC5, BLNK, BOLA2B, BRWD1, BST2, BTRC, CA1, CAMK2B, CAMK2D, CAMK2G, CANX, CAPZA1, CASP3, CBL, CCL19, CCL2, CCL20, CCL22, CCL3, CCL5, CCND1, CCR1, CCR2, CCR5, CD36, CD4, CD40, CD40LG, CD44, CD70, CD80, CD86, CDC42, CDKN1A, CDKN1B, CEBPD, CFL1, CHUK, CIITA, CISH, CNN2, CNTFR, COL1A2, CREB1, CRK, CRLF1, CRLF2, CSF1, CSF1R, CSF2, CSF2RB, CSF3R, CSK, CTSG, CUL1, CUL5, CXCL10, CXCL8, DUSP4, DUSP6, DUSP7, EDA2R, EDAR, EDARADD, EGR1, EIF2AK2, EIF4A1, EIF4A2, EIF4A3, EIF4E, EIF4E2, EIF4E3, EIF4G1, EIF4G2, EIF4G3, ELK1, ELOC, F13A1, FASLG, FBXW11, FCER2, FCGR1A, FGF2, FLNA, FLNB, FLT3, FLT3LG, FN1, FOS, FOXO1, FOXO3, FPR1, FSCN1, FYN, GAB2, GATA3, GBP3, GBP6, GRAP2, GRB10, GRB2, GSDMD, GSTO1, HAVCR2, HCK, HERC5, HIF1A, HMGB1, HMOX1, HNRNPA2B1, HNRNPDL, HNRNPF, HRAS, HSP90AA1, HSP90B1, HSPA8, HSPA9, ICAM1, IFI30, IFI35, IFI6, IFIT1, IFIT2, IFIT3, IFIT5, IFNAR1, IFNAR2, IFNG, IFNGR1, IFNGR2, IFNL1, IFNLR1, IKBKB, IKBKG, IL10, IL10RA, IL12A, IL12B, IL12RB1, IL12RB2, IL13, IL13RA1, IL15, IL15RA, IL16, IL17C, IL17F, IL17RA, IL17RB, IL17RC, IL17RE, IL18, IL18R1, IL18RAP, IL1B, IL1R1, IL1R2, IL1RAP, IL1RN, IL2, IL20, IL20RA, IL20RB, IL21, IL21R, IL22RA2, IL23A, IL23R, IL24, IL26, IL27, IL27RA, IL2RA, IL2RB, IL2RG, IL31, IL33, IL33R, IL34, IL36A, IL36G, IL36R, IL3RA, IL4, IL4R, IL5, IL6, IL6R, IL6ST, IL7, IL7R, IL9R, INPP5D, INPPL1, IP6K2, IRAK1, IRAK2, IRAK3, IRAK4, IRF1, IRF2, IRF3, IRF4, IRF5, IRF6, IRF7, IRF8, IRF9, IRS1, IRS2, ISG15, ISG20, ITGAM, ITGB1, ITGB2, JAK1, JAK2, JAK3, JUN, JUNB, KPNA1, KPNA3, KPNA4, KPNA5, KPNB1, KRAS, LCK, LCP1, LIF, LMNB1, LTA, LTB, LTBR, LYN, MAOA, MAP2K1, MAP2K3, MAP2K4, MAP2K6, MAP3K14, MAP3K3, MAP3K7, MAP3K8, MAPK1, MAPK10, MAPK11, MAPK14, MAPK3, MAPK7, MAPK8, MAPK9, MAPKAPK2, MAPKAPK3, MCL1, MEF2A, MEF2C, MMP1, MMP2, MMP9, MSN, MT2A, MTAP, MUC1, MX1, MX2, MYC, MYD88, NCAM1, NDC1, NDN, NEDD4, NFKB1, NFKBIA, NFKBIB, NKIRAS1, NKIRAS2, NOD1, NOD2, NRAS, NUP107, NUP133, NUP153, NUP155, NUP160, NUP188, NUP205, NUP210, NUP214, NUP35, NUP37, NUP42, NUP43, NUP50, NUP54, NUP58, NUP62, NUP85, NUP88, NUP93, NUP98, OAS1, OAS2, OAS3, OASL, OSM, OSMR, P4HB, PAK2, PDCD4, PDE12, PELI1, PELI2, PELI3, PIAS1, PIK3CA, PIK3CB, PIK3CD, PIK3R1, PIK3R2, PIK3R3, PIN1, PITPNA, PLCG1, PML, POM121C, POU2F1, PPIA, PPM1B, PPP2CA, PPP2CB, PPP2R1A, PPP2R1B, PPP2R5D, PRKACA, PRKCD, PRLR, PSMA1, PSMA2, PSMA3, PSMA4, PSMA5, PSMA6, PSMA7, PSMB1, PSMB10, PSMB2, PSMB3, PSMB4, PSMB5, PSMB6, PSMB7, PSMB9, PSMC1, PSMC2, PSMC3, PSMC4, PSMC5, PSMD1, PSMD10, PSMD11, PSMD12, PSMD13, PSMD14, PSMD2, PSMD3, PSMD4, PSMD5, PSMD6, PSMD7, PSMD8, PSMD9, PSME1, PSME2, PSME3, PSME4, PSMF1, PTAFR, PTGS2, PTK2B, PTPN1, PTPN11, PTPN12, PTPN13, PTPN14, PTPN18, PTPN2, PTPN23, PTPN4, PTPN6, PTPN7, PTPN9, PTPRJ, RAE1, RALA, RANBP2, RAPGEF1, RBX1, RELA, RELB, RHOU, RIGI, RIPK2, RNASEL, RNF7, RORA, RORC, RPLP0, RPS27A, RPS6KA1, RPS6KA2, RPS6KA3, RPS6KA5, RSAD2, S100B, S1PR1, SAMHD1, SDC1, SEC13, SEM1, SERPINB2, SH2B3, SHC1, SLA, SLA2, SMAD3, SMARCA4, SNAP25, SNRPA1, SOCS1, SOCS2, SOCS3, SOCS5, SOCS6, SOD1, SOD2, SOS1, SOS2, SP100, SQSTM1, STAT1, STAT2, STAT3, STAT4, STAT5A, STAT5B, STAT6, STX1A, STX3, STX4, STXBP2, SUMO1, SYK, TAB1, TAB2, TAB3, TALDO1, TAPBPL, TBK1, TCP1, TGFB1, TIMP1, TMEM131L, TNF, TNFRSF11A, TNFRSF11B, TNFRSF12A, TNFRSF13B, TNFRSF13C, TNFRSF14, TNFRSF17, TNFRSF18, TNFRSF1A, TNFRSF1B, TNFRSF25, TNFRSF4, TNFRSF6B, TNFRSF8, TNFRSF9, TNFSF11, TNFSF13B, TNFSF14, TNFSF15, TNFSF4, TNFSF8, TNFSF9, TNIP2, TOLLIP, TP53, TPR, TRAF2, TRAF3, TRAF6, TRIM10, TRIM14, TRIM17, TRIM21, TRIM22, TRIM26, TRIM3, TRIM35, TRIM38, TRIM45, TRIM46, TRIM5, TRIM6, TRIM62, TRIM68, TRIM8, TXLNA, TYK2, UBA3, UBA52, UBA7, UBB, UBC, UBE2D1, UBE2D2, UBE2D3, UBE2E1, UBE2L6, UBE2M, UBE2N, USP18, VAMP2, VAMP7, VAV1, VCAM1, VEGFA, VIM, VRK3, XAF1, YES1, YWHAZ, ZEB1

Column: 41467_2024_54753_MOESM4_ESM.xlsx-Figure_6C-Unnamed_112
Genes (53): ALS2, BTG1, BTLA, BZW1, CDT1, CDV3, DDT, DENND2D, DUSP6, EMB, ENC1, ETF1, FAM107B, FOXP1, GADD45B, GCH1, GPR171, GRAMD1B, GSTT2B, IFNG, IL2, ITK, ITM2A, JAK2, M6PR, MALT1, MBP, MYC, NABP1, NFATC1, NFKBID, NFKBIE, NOLC1, PDE3B, POLR1D, POU2AF1, PTPN22, RAMP3, RCL1, RGS2, RIOX1, RNF19A, RNF4, SLFN12L, STK26, STX6, TGIF1, THEMIS, TNFSF11, UCP2, UTP25, ZAP70, ZFP36L2

Column: 41467_2024_54753_MOESM4_ESM.xlsx-Figure_6C-Unnamed_123
Genes (50): AP3B1, ATM, ATP6AP2, BCL10, BLM, CASP10, CASP8, CD247, CD3D, CD3E, CD3G, CD4, CD8A, CIITA, CTPS1, DCLRE1C, EPG5, EXTL3, FAS, FASLG, FOXP3, IKBKB, IL2RA, IL2RG, IL7R, ITK, IVNS1ABP, KNSTRN, LAT, LCK, LCP2, MAGT1, MYC, NCKAP1L, OTULIN, PGM3, PIK3CD, PNP, PRKCD, RASGRP1, RFX5, RFXANK, RFXAP, SMARCAL1, SYK, UNC119, WAS, WDR1, WIPF1, ZAP70

Column: 41467_2024_54753_MOESM4_ESM.xlsx-Figure_6C-Unnamed_134
Genes (566): ABCC1, ABCD1, ABCD2, ABCF1, ABHD12, ACER3, ACKR1, ACKR2, ACOD1, ACP5, ACVR1, ADA, ADAM8, ADCY1, ADCY7, ADGRE2, ADGRE5, ADM, ADORA2B, ADRA2A, AFAP1L2, AGER, AIF1, AIM2, AIMP1, AKNA, AKT1, ALOX15, ALOX5, ALOX5AP, ANO6, ANXA1, AOAH, AP3B1, APOD, APOE, APOL2, APP, APPL1, APPL2, ASH1L, ASS1, ATM, ATRN, AXL, AZU1, B4GALT1, BAP1, BCL6, BCL6B, BCR, BIRC2, BIRC3, BLNK, BMP2, BMPR1B, BRD4, BST1, BTK, C1QTNF12, C2CD4A, C2CD4B, C3, C3AR1, C5, C5AR1, C5AR2, CALCRL, CAMK1D, CAMK2N1, CAMK4, CARD9, CASP12, CASP4, CASP5, CCL1, CCL17, CCL19, CCL2, CCL20, CCL21, CCL22, CCL24, CCL25, CCL3, CCL5, CCL8, CCR1, CCR2, CCR3, CCR4, CCR5, CCR6, CCR7, CCRL2, CD14, CD163, CD180, CD200, CD200R1, CD200R1L, CD28, CD36, CD40, CD40LG, CD44, CD47, CD5L, CD6, CD68, CD81, CD96, CDH5, CDK19, CDO1, CEBPB, CELF1, CERS6, CHI3L1, CHID1, CHST1, CHST2, CHUK, CIITA, CLEC7A, CLOCK, CMA1, CMKLR1, CNR1, CNR2, CSF1, CSF1R, CST7, CTSC, CUEDC2, CX3CL1, CX3CR1, CXCL10, CXCL11, CXCL13, CXCL8, CXCL9, CXCR2, CXCR3, CXCR4, CXCR6, CYBA, CYBB, CYLD, CYP19A1, CYSLTR1, DAB2IP, DAGLA, DAGLB, DDT, DHRS7B, DHX9, DNASE1, DNASE1L3, DROSHA, DUSP10, ECM1, EDNRB, EIF2AK1, ELF3, EPHA2, EPHB2, ESR1, ETS1, EXT1, EZH2, F11R, F12, F2, F2R, F2RL1, F3, F8, FABP4, FANCA, FASN, FCGR1A, FFAR4, FGR, FN1, FNDC4, FOS, FOXP1, FOXP3, FPR1, FPR3, FURIN, FUT7, FYN, GAL, GATA3, GBA1, GGT1, GHRL, GIT1, GPER1, GPR31, GPR68, GPRC5B, GPS2, GPSM3, GPX1, GPX4, GRN, GSDMD, GSTP1, HAVCR2, HCK, HDAC4, HDAC5, HDAC9, HIF1A, HK1, HMGB1, HMGB2, HMOX1, HRH1, HRH4, HSPG2, HYAL1, HYAL2, HYAL3, IDO1, IFI35, IFNAR2, IFNG, IGF1, IGFBP4, IKBKB, IKBKG, IL10, IL12B, IL13, IL15, IL16, IL17C, IL17F, IL17RA, IL17RC, IL17RE, IL18, IL18R1, IL18RAP, IL1B, IL1R1, IL1R2, IL1RAP, IL1RN, IL2, IL20, IL20RB, IL21, IL22RA2, IL23A, IL23R, IL27, IL2RA, IL33, IL33R, IL34, IL36A, IL36G, IL36R, IL4, IL4R, IL5, IL6, IL6R, IL6ST, IRAK2, IRF3, IRF5, ITCH, ITGA2, ITGAL, ITGB1, ITGB2, ITIH4, JAK2, JAM3, KARS1, KDM6B, KIT, KLF4, KLKB1, KLRG1, KNG1, KPNA6, LACC1, LAT, LDLR, LIAS, LILRA5, LILRB4, LIPA, LOXL3, LPCAT3, LPL, LRRK2, LTA, LTB4R, LTB4R2, LXN, LY86, LY96, LYN, LYZ, MACIR, MAP2K3, MAPK13, MAPK14, MAPK7, MAPKAPK2, MCPH1, MDK, MEFV, METRNL, MFHAS1, MGLL, MGST2, MKRN2, MMP25, MMP9, MS4A2, MSMP, MTOR, MVK, MYD88, MYLK3, NAIP, NAPEPLD, NCF1, NCR3, NDFIP1, NFAM1, NFATC3, NFE2L2, NFKB1, NFKBIA, NFKBIB, NFKBID, NFX1, NINJ1, NKG7, NKIRAS2, NLRC3, NLRC4, NLRP1, NLRP12, NLRP2, NLRP3, NLRP6, NLRX1, NMI, NOD1, NOD2, NOTCH1, NOTCH2, NOX1, NR1D1, NR1D2, NR1H3, NRROS, NT5E, NUPR1, OGG1, OLR1, ORM1, OSM, OSMR, OTULIN, P2RX1, P2RX7, PARK7, PBK, PBXIP1, PDCD4, PDE2A, PGLYRP1, PIK3AP1, PIK3CD, PIK3CG, PJA2, PLA2G2D, PLA2G3, PLA2G4B, PLA2G7, PLAA, PLCG1, PLCG2, PLD3, PLD4, PLGRKT, PLK2, PLP1, PNMA1, POLB, PPARA, PPARD, PPARG, PRCP, PRDX2, PRDX5, PRKCD, PRKCQ, PRKCZ, PRKD1, PROC, PSMA1, PSMA6, PSMB4, PSTPIP1, PTAFR, PTGDR, PTGER1, PTGER2, PTGER3, PTGER4, PTGES, PTGFR, PTGIR, PTGS1, PTGS2, PTPN2, PTPRC, PTX3, PXK, PYCARD, RAC1, RARRES2, RASGRP1, RB1, RBPJ, REL, RELA, RELB, RHBDD3, RHBDF2, RICTOR, RIPK1, RIPK2, RORA, RPS19, RPS6KA4, RPS6KA5, S100A8, S100A9, S1PR3, SBNO2, SCN9A, SCNN1B, SCUBE1, SCYL3, SDC1, SELE, SELP, SEMA7A, SERPINA1, SERPINA3, SERPINE1, SERPINF1, SERPINF2, SETD4, SETD6, SHARPIN, SHPK, SIGLEC1, SIGLEC10, SIRPA, SLAMF1, SLAMF8, SMAD1, SMAD3, SNAP23, SNX4, SNX6, SOCS3, SOCS5, SOD1, SPATA2, SPHK1, SPP1, SRC, STAB1, STAP1, STAT3, STAT5B, STING1, STK39, SUCNR1, SYK, SYT11, TAC1, TBK1, TBXA2R, TCIRG1, TEK, TFR2, TFRC, TGFB1, THBS1, THEMIS2, TICAM1, TIMP1, TIPE2, TIRAP, TLR1, TLR10, TLR2, TLR3, TLR4, TLR5, TLR6, TLR7, TLR8, TLR9, TNF, TNFAIP3, TNFRSF11A, TNFRSF1A, TNFRSF1B, TNFRSF4, TNFSF11, TNFSF4, TNIP1, TNIP2, TNIP3, TOLLIP, TPST1, TRADD, TRAF3IP2, TREM1, TREM2, TREX1, TRIL, TRPV1, TRPV4, TSPAN2, TTBK1, TUSC2, TYRO3, UCN, UFL1, UNC13D, USP18, VAMP2, VAMP3, VAMP7, VAMP8, VCAM1, VNN1, WDR83, WNT5A, XCR1, XIAP, YES1, ZBP1, ZC3H12A, ZFP36, ZP3, ZYX
